Paper: PMC8404574
Source: Rummagene, which extracts columns of genes from supplementary tables. Genes are given as human symbols even where the study used another organism, and not in the table's order.

Column: peerj-09-12091-s012.xlsx-Sheet_1-Unnamed_0
Caption: all DEG expression in different groups is shown by a Heatmap (Fig. 4B and **Table S6**)  Heat map of the 25 upregulated DEGs generated by the SDF-1 and EX-4 combined applicationRelated to Fig. 4B  Click here for additional data file
Genes (17): AKAP13, ANP32E, ASPN, BIVM-ERCC5, CHD9, MT1A, NHSL2, NPIPA2, NRSN2, PEDS1-UBE2V1, PRR5L, RNF145, SEC14L1, SIX1, TUBA1A, UBFD1, VAMP7

Column: peerj-09-12091-s008.csv--E_vs_NC
Caption: that 34, 30, 37, 39, 35 and 28 DEGs were specially generated (Fig. 3A, **Table S2**)  Gene symbols of all DEGs generated in various compared groupsRelated to Fig. 3A  Click here for additional data file
Genes (24): AK4, ATP13A3, CHEK1, CPB1, DLG3, EEIG1, FAS, FKRP, GGCT, KCNC4, KIAA0408, MBNL1, NICOL1, PBX3, RALB, RB1, RICTOR, RNF4, SLC35A2, SPACA6, SRD5A1, UCK2, ZNF395, ZNF696

Column: peerj-09-12091-s008.csv--S_vs_NC
Genes (28): ALG2, CD276, CERS2, COX7C, DCPH1, EHBP1L1, EXOC7, GPR161, KLF7, MAFG, MCTP2, METTL16, MKLN1, NBPF15, NPIPA5, ORAI3, PCDHGB6, PEDS1, PKM, PROS1, RALGPS2, SETD6, SLC1A3, TNFSF12, TNFSF12-TNFSF13, TRAPPC3L, TSPAN17, VPS33B

Column: peerj-09-12091-s008.csv--SE_vs_NC
Genes (26): ANKRD52, BMAL2, DNMT3A, FHL1, FRMD8, MEF2B, MRPL10, MRPL42, NEURL1B, PLPP5, PTPRH, SC5D, SEC14L5, SMIM12, SNRPD2, SP140, SSNA1, STK38L, SUV39H2, TMEM39A, TMEM86B, USP30, WDR6, ZNF268, ZNF678, ZSCAN25

Column: peerj-09-12091-s008.csv--SE_vs_E
Genes (25): AHCTF1, BRD10, CLCN6, DAZAP2, DPY19L1, EIF3F, GGACT, GJC1, GOLGA6L10, GPX8, KAT6A, MIER1, MSRB3, NBPF20, OGG1, PCDHA9, PDP2, PGRMC2, PTGES3L-AARSD1, SLC9A6, SRGAP1, SYNPO2, TSN, UMAD1, VHL

Column: peerj-09-12091-s008.csv--SE_vs_S
Genes (27): ALG11, ARL2BP, ATXN1, CGGBP1, CLDN11, DTX4, IQCE, NDUFB9, NEU1, NSL1, NSRP1, P2RX7, PANX2, PBX1, PCMT1, RFNG, RPS10-NUDT3, SEC16B, SPOPL, TNFRSF6B, TTC3, WBP2, XAF1, XIAP, ZBTB43, ZFP2, ZFP30

Column: peerj-09-12091-s008.csv--E_vs_NC_S_vs_NC
Genes (13): ARHGAP23, ATP6AP2, BIRC2, CBFB, CREB1, MAP6D1, RAB5B, RER1, RNF187, SCN8A, STK4, USP31, ZNF600

Column: peerj-09-12091-s008.csv--E_vs_NC_SE_vs_NC
Genes (6): BORCS5, FAM111A, KCND3, SLC7A2, WNK1, ZDHHC23

Column: peerj-09-12091-s008.csv--E_vs_NC_SE_vs_E
Genes (8): ARMCX5, ATP5MG, CBLL1, CDV3, EPDR1, KLHL11, TTPAL, YIPF6

Column: peerj-09-12091-s008.csv--S_vs_NC_SE_vs_NC
Genes (12): ADNP, ANP32E, ATP11B, FAM220A, FRS2, HTD2, NREP, RAD54B, RGS4, SARM1, ZHX1, ZNF778

Column: peerj-09-12091-s008.csv--S_vs_NC_SE_vs_S
Genes (5): BTN3A3, MFRP, NUDT16, PPARA, PPME1

Column: peerj-09-12091-s008.csv--SE_vs_NC_SE_vs_E
Genes (10): FAABTP, HIPK1, MATR3, MGME1, PRSS23, SEC14L1, SEPTIN11, SZRD1, UBFD1, UPK3BL1

Column: peerj-09-12091-s008.csv--SE_vs_NC_SE_vs_S
Genes (9): ABLIM3, ACTC1, ARF1, ARPC5, BIVM-ERCC5, FBXL17, MT1A, POC1B-GALNT4, TBC1D5

Column: peerj-09-12091-s008.csv--E_vs_NC_S_vs_NC_SE_vs_NC
Genes (6): ASPN, ASXL1, DDR2, GABARAPL1, LBH, NPIPA2

Column: peerj-09-12091-s008.csv--SE_vs_NC_SE_vs_E_SE_vs_S
Genes (13): ASB1, BCL2L2, CANT1, NRSN2, PIK3IP1, RNF145, RPE, SCAMP1, SLC25A43, SSR1, TSSC4, ZBED1, ZNF33B

Column: peerj-09-12091-s008.csv--E_vs_S
Genes (21): AFF1, ARL13B, ATP2B4, CEP43, DCTN4, DCTN5, DYRK1A, EDN1, GRAMD2B, HNRNPH2, IL1R1, KLHL23, LRRC8D, MTCP1, MTR, NKTR, PLSCR3, PRRC2B, RGPD3, SCO2, TEAD3

Column: peerj-09-12091-s008.csv--S_vs_NC_E_vs_S
Genes (7): ARMCX5-GPRASP2, FTO, ITPRIP, NBL1, PCDHGB1, SIX5, SNURF

Column: peerj-09-12091-s008.csv--S_vs_NC_SE_vs_S_E_vs_S
Genes (6): AKAP13, COMMD5, NHSL2, SLC7A6, TICAM2, ZNF664

Column: peerj-09-12091-s008.csv--E_vs_NC_E_vs_S
Genes (7): ATXN7, CELF6, CNOT2, KLK3, NFIC, SDF2, ZNF133

Column: peerj-09-12091-s008.csv--E_vs_NC_SE_vs_E_E_vs_S
Genes (9): ANKRD11, CNOT8, DCAF17, MAP2K7, PSD3, RASAL2, SEMA6D, TMBIM6, ZBTB38

Column: peerj-09-12091-s013.xlsx-genemania-genes-Symbol
Caption: an intricate tangle of connections through genetic interactions and co-expression pattern (Fig. 4C and **Table S7**)  GeneMANIA analysis network analysis results based on the 25 DEGsRelated to Fig. 4C  Click here for additional data file
Genes (37): ABCG4, AHDC1, AKAP13, ANGPTL2, ANP32E, ASPN, BIVM-ERCC5, C5orf15, CCDC28A, CEACAM7, CEBPB, CHD9, DUSP19, FPGT, LDAF1, MAN1B1, MT1A, MT1F, MT1H, NHSL2, NPAT, NPIPA2, NRSN2, PEDS1-UBE2V1, PIERCE1, PRPSAP1, PRR5L, RNF145, RXYLT1, SEC14L1, SIX1, TIPRL, TMEM256, TUBA1A, UBFD1, UNG, VAMP7

Column: peerj-09-12091-s011.xlsx-defaults_geneTable-gene_name
Caption: clusters among all DEGs generated by SDF-1, EX-4 and SDF-1+EX-4-treated PDLSCs (Fig. S4 and **Table S5**)  Short Time-series Expression Miner (STEM) analysis in PDLSCsShort Time-series Expression Miner (STEM) analysis in PDLSCs cocultured with SDF-1, EX-4 and SDF-1+EX-4. Related to Fig. 4A  Click here for additional data file
Genes (58): ADNP, AKAP13, ALG2, ANKRD11, ANP32E, ASPN, ASXL1, ATP13A3, BBX, BCL2L2, BIRC2, BIVM-ERCC5, BTBD3, CANT1, CBLL1, CHD9, CNOT8, COMMD5, FAM111A, GABARAPL1, HIPK1, HNRNPA1L2, LBH, LPAR6, LPP, MAP2K7, MINDY2, MPZL1, MT1A, NHSL2, NPIPA2, NRSN2, ORAI3, PEDS1-UBE2V1, PIK3IP1, PLSCR3, PRR5L, PTGES3L-AARSD1, RASAL2, RC3H1, RHOQ, RNF145, RPE, SCAMP1, SEC14L1, SIX1, SLC7A6, SSR1, STK4, TICAM2, TMBIM6, TMEM230, TUBA1A, UBFD1, VAMP7, VPS26C, ZBTB38, ZNF664

Column: peerj-09-12091-s007.xlsx-SDF-1_EX-4_vs_NC_KEGG-Genes
Caption: differentiation, RNA polymerase II transcription, and multicellular organism development signaling pathways (Fig. 2A and **Table S1**)  GO and KEGG functional enrichment analysis results based on DEGsGO and KEGG functional enrichment analysis results based on DEGs in SDF-1 vs NC, EX-4 vs NC, SDF-1+EX-4 vs NC, SDF-1+EX-4 vs EX-4, SDF-1+EX-4 vs SDF-1, and EX-4 vs SDF-1. Related to Fig. 2 and Fig. S2  Click here for additional data file
Genes (21): ABLIM3, ACTC1, ARF1, ARPC5, CANT1, FHL1, FRS2, GABARAPL1, HIPK1, MRPL10, MT1A, PLPP5, POC1B-GALNT4, RAD54B, RPE, SC5D, SIX1, SSR1, SUV39H2, TMEM86B, TUBA1A
